Paper: PMC1440308
Source: Rummagene, which extracts columns of genes from supplementary tables. Genes are given as human symbols even where the study used another organism, and not in the table's order.

Column: 1742-4682-3-13.nxml--Unnamed_0
Caption: states of the resulting discrete and continuous models are presented in Tables 3 through **6**  Stable steady states of the signaling network in Figure 7Ag/MHCATF2c-MafCD4GATA3IFN-γIL-12IL-12RIL-13IL-18IL-18RIL-4IL-4RIL-5IRAKItkJNKJNK2LckMKK3NFATNFkBp38/MAPKSTAT4STAT6T-betTCRTRAF6
Genes (15): ATF2 CD4 GATA3 IL13 IL18 IL4 IL5 IRAK1 MAP2K3 MAPK8 MAPK9 STAT4 STAT6 TBX21 TRAF6
